Paper: PMC11303788
Gene lists read by software from the paper's tables and supplementary files (Rummagene). Names were converted to human gene symbols, whatever the organism studied; row order is not kept.

Column: 41598_2024_69224_MOESM5_ESM.xlsx-Blad1-Unnamed_0
Genes (12): B2M, CASP1, CD74, CSPG4, CYGB, MMP1, NLRP1, PLD1, PRDX1, TXNIP, UTS2, YWHAZ

Column: 41598_2024_69224_MOESM6_ESM.xlsx-Ranked_list_top_DEG-Gene
Genes (30): ARRDC4, BBLN, CASP1, CD74, CEBPD, CNTN1, CSPG4, CYGB, DEPDC7, DLG4, EML2, FBXO32, GBP2, HAPLN1, HSP90AA1, IGFBP7, KRT81, LETMD1, MGLL, MMP1, NLRP1, NPTX2, PLD1, PRDX1, PRRX1, PXDN, RASSF8, TXNIP, UTS2, WIPI1
